Paper: PMC3983897
Source: Rummagene, which extracts columns of genes from supplementary tables. Genes are given as human symbols even where the study used another organism, and not in the table's order.

Column: 18_2013_Article_1516.nxml--Mouse_model
Genes (5): CAMTA2, GATA4, MEF2A, REST, SRF
